Source: Rummagene, which extracts columns of genes from supplementary tables. Genes are given as human symbols even where the study used another organism, and not in the table's order.

Genes (14): BEST1 CRB1 EYS FAM161A IMPG2 MYO7A NR2E3 NRL PRPF31 RDH12 RP1 RP2 RPGR USH2A
Column: bmjophth-2020-000454.nxml--Gene
Caption: We had complete genomics data for 23 patients, and **table 1**  Patients with full genomic data and associated type of retinal detachment and comorbiditiesEYSNRLPRPF31RDH12USH2ACRB1BEST1FAM161AIMPG2MYO7ANR2E3RP2RPGRRP1

Paper: PMC7351280
